Gene lists read by software from the paper's tables and supplementary files (Rummagene). Names were converted to human gene symbols, whatever the organism studied; row order is not kept.

Genes (23): CAPN3 COL6A1 COL6A2 COL6A3 DMD DNM2 DPM2 EMD FKRP FKTN ITGA7 LAMA2 LARGE1 LMNA PMM2 POMGNT1 POMT1 POMT2 SGCA SGCB SGCD SGCG TCAP
Column: 12920_2021_Article_959.nxml--Gene
Caption: related to inherited neuromuscular disorders in order to reach a precise molecular diagnosis (Table **1**)  Summary of neuromuscular disorders related genes included in the custom gene panelCAPN3COL6A1COL6A2COL6A3DMDDNM2DPM2EMDFKRPFKTNITGA7LAMA2LARGELMNAPMM2POMGNT1POMT1POMT2SEPN1/ SELENONSGCASGCBSGCDSGCGTCAP

Paper: PMC8060993
